Paper: PMC9398156
Source: Rummagene, which extracts columns of genes from supplementary tables. Genes are given as human symbols even where the study used another organism, and not in the table's order.

Column: mcr-21-0471_table_s3_suppst3.xlsx-Table_S3_1-Unnamed_2
Caption: Click here for additional data file
Genes (36): NFYB IRF7 HOXA13 LMX1B EBF1 MEF2C FOXC2 REL RUNX3 HNF4G ONECUT3 JUND MSC VAX2 ELF1 NR4A2 RFX4 RORA NFATC2 PRDM1 TFEB POU3F3 CEBPA PROP1 GRHL1 FOS TEAD4 GATA2 ATF4 HSF2 TFAP2C MYF6 BHLHE41 TFCP2 TCF7L2 SRY

Column: mcr-21-0471_table_s3_suppst3.xlsx-Table_S3_2-Unnamed_2
Caption: Click here for additional data file
Genes (55): PROX1 LHX9 LEF1 MEF2C MSX2 GCM1 FOXF2 HES7 TFAP2A XBP1 BHLHE22 TEAD4 MGA RUNX3 REL ZBED1 CEBPA NR2F1 TBR1 MAFF HOXA10 ZEB1 PAX5 TP73 GRHL1 JDP2 SOX9 CREB3 ONECUT1 DUXA DMRT3 NFYB IRF8 TFCP2 ESRRB MYBL2 EBF1 TBX4 NR4A2 SREBF2 TBXT ATF7 PAX3 TCF3 ETV2 RFX4 ATF4 GATA5 SMAD3 TBX15 STAT3 MEIS2 POU2F2 THAP1 REST
